Paper: PMC6514375
Source: Rummagene, which extracts columns of genes from supplementary tables. Genes are given as human symbols even where the study used another organism, and not in the table's order.

Column: CEI-196-403.nxml--Transcript
Caption: and quantitative polymerase chain reaction (qPCR) analysis were performed according to previously described protocols **2**  Sequences for primers used in quantitative polymerase chain reaction (qPCR)β‐actinGAPDHCD3εCD19MS4A1IgG1IgG2‐4IgMCXCL13CXCR5BAFF
Genes (6): CD19, CXCL13, CXCR5, GAPDH, MS4A1, TNFSF13B
